Paper: PMC7549534
Source: Rummagene, which extracts columns of genes from supplementary tables. Genes are given as human symbols even where the study used another organism, and not in the table's order.

Column: medscimonit-26-e925833.nxml--Gene
Caption: VAMP2, CALML5, SNAI2, RHOBTB1, CKB, ATF7IP2, RIMS2, RCBTB2, YBX1, RAB27B, NFATC1, TCEAL4, and SLC16A3 (**Table 5**)  Tumor marker genes significantly associated with prognosisEFNB2TSPAN7INPP5AVAMP2CALML5SNAI2RHOBTB1CKBATF7IP2RIMS2RCBTB2YBX1RAB27BNFATC1TCEAL4SLC16A3
Genes (16): NFATC1, RAB27B, CKB, RHOBTB1, TCEAL4, RIMS2, YBX1, RCBTB2, CALML5, SNAI2, VAMP2, TSPAN7, ATF7IP2, EFNB2, INPP5A, SLC16A3
